Paper: PMC11876685
Gene lists read by software from the paper's tables and supplementary files (Rummagene). Names were converted to human gene symbols, whatever the organism studied; row order is not kept.

Column: 41419_2025_Article_7470.nxml-Table_1-Primer_name
Genes (7): DLL1, HES1, HEY1, JAG1, JAG2, MCAM, POU5F1
